Paper: PMC8933915 (part 2 of 7)
Source: Rummagene, which extracts columns of genes from supplementary tables. Genes are given as human symbols even where the study used another organism, and not in the table's order.

Column: 12935_2022_2542_MOESM1_ESM.xlsx-MDA-MB-231_CTR_vs_MCF-7_CTR-Unnamed_7
Genes (2334): CCDC117 H3C7 ATP2C2 TEX14 ABRAXAS1 NF2 RUSF1 SLU7 FAM89B KRT19 CALB1 TTC39C MLPH ORC5 ACBD7 PADI2 PPP2R1A MRPS18C TDRKH PMS2 ZNF141 FAM217B EPCAM PEBP1 CCNE2 HBA2 TRAPPC2L STX16 BRK1 SRP54 RBM4B DTNA C17orf58 LLGL2 ASF1B TRIQK AP1B1 ISOC2 PQBP1 EHMT1 CARD19 LYSET PLOD3 CPE EDEM3 CDKN1B ADORA1 SPDYE5 PADI3 SSBP4 RRP1 PATZ1 ZNF711 SPDYE16 SPINT1 H1-3 AKAP8 PRKRA ATP5ME RHOD NMD3 IVD HMG20B CDYL2 MAPKAPK2 HCN2 SCIN RAB30 IGSF3 VTCN1 C1orf210 AR SLC1A2 ZNF354A KAT6B GNAQ SNRPD3 ZNF512B SYT12 TYW2 ZBTB37 ZDHHC21 ZNF736 PPP1R2 SMAD7 NSF XYLT1 NUBP1 ERAP1 SENP5 TEAD2 BTBD2 GRB2 LGR4 TENT5C ERI2 CXXC1 DHRS4 GABARAPL2 OTUD7B ACAA2 DNPEP NPDC1 DDB2 PDZRN3 KSR2 ANKIB1 TMEM143 CLDN12 RPRD2 PPP6R3 FZD4 MAP9 SIAH2 IRF3 MINDY1 BEX4 TFAP2A CDC73 MAML3 TBC1D9B MRPL41 ZNF114 ZBED8 POLR3K UST USF1 TOB1 TAPBPL PNRC1 NMI POLR2L SS18L1 NOP10 DCTN5 MUC1 ANKRD34A GOLT1A PRUNE1 NDUFB7 TRPS1 FLOT2 CYB5D1 CDC42SE1 DPYSL5 EPM2AIP1 TSPAN15 SDR39U1 FIS1 MRFAP1L1 NFKBIA TSC22D1 POF1B MYO1D RIC3 CMTM4 FECH RPE MTIF3 TIMELESS SLC27A2 GCA RNF115 OS9 CTSK FGFR4 DYNC2LI1 RAB33B SACK1B UBE3B FKBPL IFT46 KRIT1 SFI1 PSTPIP2 COX7B2 SPINT2 SPC24 ERBB2 TLCD1 COQ5 MRPL20 ZNF397 PRMT9 PHOSPHO2 MSX2 RBPMS LRRN1 GABPB1 TERF2IP PTPRG ASB8 CRK TXNIP ARHGEF38 ATG101 MBNL3 PRRT3 SMUG1 TCEANC ILRUN ADRA2C TRIM37 ZFP14 SP3 MACC1 COG5 RAB3IP DUSP16 EDRF1 MALRD1 RAB29 LY6G5C ADAR ROR2 SSH3 EGR3 JAK2 EIF2A CYP1B1 SPPL2A GNA13 FBXW4 CHRM3 PALM ARHGAP8 DCAF7 TSKU GALM RBM47 NEB CLTC HMBS MRPS11 BCL2 CEMIP2 BCL2L11 EIF4H DSP PMPCB PRKAB2 SH3YL1 TXNDC16 AKAP9 ZNF675 BLOC1S3 LHX1 EMC6 RNFT1 GPSM2 F11R LRATD2 OXLD1 ARID2 SYT17 GPS1 TM7SF3 NHERF2 PRLR LYSMD1 PPIP5K1 MRPL43 H3C10 RCL1 CMC2 UBALD1 PTEN ELF3 SLC7A5 FBXO16 ACSF3 ZNF276 IFT140 ATXN7L1 ZKSCAN1 MIDN PI4KB ZMAT2 H3C15 MCF2L SEC22B ZSCAN21 PLCB4 NME3 SLC3A2 TMEM9 LCA5L SMC1B SUOX ARMCX3 TACSTD2 SLC19A1 LRFN5 SEMA4C FASN HOXC10 MORC2 PTPN6 TMBIM4 CTNND2 BMP7 IGFBP5 DHODH H3C6 MOSMO LYPD3 TSPYL4 PPP1R12B PBLD NAALADL2 DCAF11 HSCB CENPL SGF29 RSBN1L KCNMB3 USP8 HERC1 NGDN ZNF254 ATP5F1A AMOTL1 MSRB1 ZNF558 ITGB4 GSR PIGX DEDD MYL6 AKR1C1 DEPDC1B EEFSEC SAXO6 AGR2 NEK7 NUMA1 LARGE1 LMNB1 ZDHHC23 UBXN7 ELP2 EWSR1 MIPOL1 CLK4 HSDL1 COA1 AP4E1 PTBP3 DNALI1 UBFD1 TOR1AIP1 BCS1L ARHGEF26 ABHD11 TMEM186 PRSS22 ZBTB25 RIPK2 HES1 GABRG2 TBC1D8B TSTD3P L2HGDH HADH SLC30A5 KCNH7 PCDHB3 EMC9 HID1 NDUFAF6 PDCD6 CLDN1 SLC25A1 SYAP1 SYTL2 ABHD18 NBPF19 HBA1 ZNF385A UQCC6 SERTAD3 FAM241A S100A14 FRK AIMP2 KCNK15 HGD NR3C1 SKIDA1 SEPHS2 PNKP ETFB PATJ NUP210 MPZL3 SLC37A1 ALDH3B2 AP1S1 MR1 TMEM63B LYRM4 TBC1D16 RPL21 IDUA RAB13 UBE2B OR8G5 SLC16A6 MRPL9 AAAS PICK1 HOXC13 CDK19 USP3 GSTO2 TRIM26 NIPSNAP1 WDR4 PDLIM5 HCN3 CCNL2 HELZ USP31 PTRH2 PLCB1 MRPS21 LANCL1 RNF130 GNPNAT1 FGD3 CBR4 EIF1AD RMND5B TOMM7 SHTN1 PIP5K1A IFIH1 PSMA6 DNASE1 RAD51C CIRBP DSTYK MEGF9 ZNF84 GUCY1A2 CCDC7 FANCF CEP95 CYP4F11 NHLRC1 GPATCH2 IMP4 CACNG4 LAMTOR2 DNAJC12 SMAD6 FAM107B CCDC149 MRPL17 ZNF174 ZSCAN25 TCEAL1 FGF12 MLST8 LCN2 P2RY2 H4C9 SPRY1 NAPEPLD OR10K2 TDG S100A13 SMARCE1 SIRT7 FUT9 APPL2 PDE5A ZSCAN29 CLPTM1 VAV2 RMI2 ZNF664 SDF2 PPP1CB RPS25 NCOA3 P4HTM TROAP PLEKHF2 BDH2 HPGD HARBI1 UGT2B15 COPS4 CYB5R5 SLC48A1 DTWD2 TJP3 ZNF490 GTF3A RAD9A CBLL1 AGAP2 STARD13 AKT1 NPFFR2 FLOT1 SERPINA3 CSNK1D MDH2 PTGES3 ARFIP1 CDIPT DMPK SLC25A19 KIAA0040 NOTCH2 SMARCD2 CDC50B HMCN1 MAD2L1BP KYNU ZNF24 FOXA1 CAMSAP3 NETO2 DDX41 SLC5A6 ETV3 BRINP3 TSTD1 COX4I1 DNAJA3 KLHL12 DUS1L POLI SYNE4 NOTCH3 MRNIP GABPB2 LRRC75B AFMID ZNF519 NHP2 ID2 SLC25A43 ZHX3 METTL26 GJB7 MRPS7 UBE3A DNLZ ZFHX3 GRP CLEC7A PKMYT1 TP53I11 RHOBTB3 AKR1C2 RNASEH2C LAGE3 FBXL16 METTL22 GALK2 RPS6KB1 CBX2 ESD SELENOI MATCAP2 SMURF1 RPP40 ABCD1 TTC6 INTS1 NAA16 GATB TYSND1 DBF4 SLC29A2 CFAP206 USP10 FAM174A PCDH19 RBM23 HOMEZ NDUFV3 MAP7 PLEKHA7 BAZ2B MRPS23 PPP1R10 DCAF13 PRXL2A ATP5MG DHRS4L2 ESR1 WDFY3 SCAF11 STK36 UQCRC2 DNAJC19 SPG7 SORT1 SPDYE2B DENND1B HS6ST2 PHKG2 CBFA2T3 DSC2 KRTAP5-2 EOMES ELAPOR1 LDOC1 BCAT2 TMC5 LXN RING1 TMEM229B ASNSD1 BUD23 KARS1 PDPK1 PTPN13 FSCN1 LARGE2 ARHGAP27 TNPO1 H3C11 TENM1 NBPF1 ZNF483 IER3IP1 KRTCAP3 POLR2J3 SF3B4 ANKRD39 HSD3B7 PCBD2 CXXC5 EIF2D CXCL12 POGK KCNK2 ARK2N UQCC4 RAP2C UQCR10 PPP1R3D PGR ANXA9 RNF113A CLK2 DUSP23 MIA2 LARP4 BCL2L2-PABPN1 RPS27L FAM133B HMGN3 ENO1 RSAD1 PTPA PHGDH TACO1 PYCARD FHIP1A PLPP6 LTAP1 IFRD1 TSPYL1 MVD UBE2G2 TMEM131L HSPB1 BCKDHA UBE2O MAPK6 DCDC2 CIAO2A FOCAD EFHD1 AKAP1 SLC39A1 VCF1 MEIOC NMRAL1 IER3 ATP6V1F CCT3 LNX1 PNRC2 TMEM106C KCNK1 TSC22D3 NPIPA8 INIP CCNF FAM20B HAGH PARD6B GALNT12 SLC12A9 IQCE PSMG4 TMEM60 ATP6AP1 PYM1 PFDN4 C2orf42 TRMT10A TPBG TMEM64 ARRDC4 ZHX1-C8orf76 POTEI USP38 YPEL3 CTPS2 PTGR3 SURF6 NRIP1 UBE2T SLC25A10 MUCL1 ZSCAN31 TRIM3 NAA60 TMEM192 ZNF620 RAB25 GTF2IRD1 HOXC11 KPNA5 TMEM87B IRX5 CISH H3C13 OXCT1 MSRB2 CASP7 RHPN2 CHDH NR4A2 GATA3 MAZ EEIG2 C21orf58 VDR NBPF20 MBTPS1 PGP ZSWIM5 USP7 PITPNC1 SFXN2 HOOK1 RCC1L TBX3 RET FAM177A1 UTP14A CYB561A3 MAGI3 NELFCD ADCK1 ALPK1 IDH3G EMCN CCDC170 SLC39A11 KCNH1 STX6 SYK PECR ACTR6 DNAJC2 ALG10 ARRB2 KIF22 MAVS TPRG1 FAM174B CFHR4 KBTBD7 ANXA2R ENSA TSC22D4 CHCHD1 ZG16B CHCHD2 RAB24 CREG1 SHROOM3 TRMT1L ZNF618 TMEM268 NINJ1 HOXA5 DHRS12 ARL6IP1 PLXDC2 PRMT2 PIK3C2B NPY1R DCXR MRPS14 TRIM33 SLC25A40 PROM2 ATP5MF NRARP UBQLN4 TMT1A EPB41L4A STXBP3 SP1 FGD4 RTL8C CACNA1D FMO5 ERGIC1 BDH1 LIN7A SNAI3 KLF10 KDM5C ARL5B PIGN IDNK IRX3 CARF HAGHL KMT2E SEPTIN4 GRIK3 DNAH2 MBLAC2 ELAPOR2 HDHD2 PRPSAP1 MCEE CDCA5 TINF2 SCLT1 GFRA1 NBPF3 SEMA3C TSFM MRPS16 TCF3 GRK6 EPS8 HEATR5A SYPL1 PPFIBP2 SLITRK4 SLC44A1 OR10T2 SVIP TFF1 MDK SERINC5 SLC25A6 PPP1R15B CHKB GPC4 EBPL LRIG1 TPD52 BET1 VAV3 HBP1 POLH LTO1 PNPLA8 TDRD1 ETFRF1 EIF2AK1 CBX4 GINS1 DAZAP2 C12orf56 GPD1L TBC1D9 NSMCE2 NMRK1 HNRNPLL SULT1A1 DYM SLC11A2 EIF4ENIF1 PSMD12 KCTD18 PTMS SRR UBA1 NRCAM RERG LURAP1L FAM53B SEC23B AP4B1 BMPR2 SLC25A24 CHST15 TP53I3 RAP1GAP ZNF564 PREX1 COBL IQANK1 CABLES1 CRABP2 ETNK2 NIPAL2 SULT2B1 TUBD1 PABIR2 GET3 ZNF142 LAD1 TMEM87A CDK5RAP3 DBI NOP16 NPR3 ARFGEF3 PRORP ANAPC16 GTF2I PER3 SELENBP1 ICA1 SAP30 SMIM11 MYL12A ZNF480 SETDB1 PPA2 SELL POLR2I ANKRD36 ULK3 SEMA4A TRAP1 CDT1 FZD3 MTREX PPP1R37 OVOL2 GNPTAB KRT8 ZFP90 ZBTB1 ABCG1 USP36 SLC16A4 FYTTD1 ZBTB7B CYB5R1 SERF2 ARPP19 TMEM80 PIGM ST14 TMEM141 MRPL24 TMEM45B CCDC125 RNF31 RFX5 EEF2KMT SLC50A1 PSMB4 PPM1L TRAF3IP2 PDE3B HMGN1 RNF144B BICDL1 KRT18 DUSP19 PNPLA7 THBS1 METTL23 THSD4 EHF ARSG TCEAL4 ZNF572 TAOK2 ZNF713 MTURN NSUN7 ADAM22 WWP1 BCAS3 PRXL2B TRIM69 HNRNPF PLEKHA6 OVOL1 PSMD4 DGKH MAGED1 LPIN3 CTBP2 ZNF703 TGIF1 PHYKPL CREB3L4 PSMG3 TRAPPC4 ARSD RAB26 RECQL5 KRABD5 ZFP36 ZNG1E ID1 RSBN1 POLR3E RABL2B TMEM238 ARRDC1 PCNX3 ALKBH4 DMAC1 MIER3 PRDX2 TMEM243 NPL PPP2R2C DOCK8 ZNF596 EBAG9 SFT2D3 CD9 H4C5 ENOX2 CCDC47 POLR2J PCM1 MREG RASA3 ERMP1 CACNB3 TIMM8A TLK2 POTEE PAPSS1 PPP4C SELENOP H2BC5 SURF2 PER2 SGSM2 POLR1D DAAM1 GTF2E1 DCAF8 SNAPC5 SETMAR NPNT DCAF4 GRPR SNRPE EPHA4 DNAAF2 UHMK1 IL17RB IL20 TYW1B MACIR CCDC159 CARNMT1 RAB19 FAXC TEF ARFIP2 SERF1A ANKZF1 TMEM120A NUP160 CERS2 ARPC1A TPD52L1 DNAJC9 CPS1 JADE1 ZNF732 SMAD1 TGFB3 SPOUT1 WLS PTP4A1 FKBP15 RNF6 CRYL1 ZNF12 PRKCH SS18 ADCY1 CASP6 C14orf132 GLYR1 UQCC3 LIN37 RPS6KB2 CRCP FLT3 IGSF9 MKNK2 TKFC PGAP2 TRIM52 CKMT1A BCL7A COG7 PPM1D HOXB7 LMF1 ARHGAP32 NAAA CDH1 PRPF3 KAZALD1 CIART METTL13 ELMOD2 DNAJB9 IGF1R JUND DNAJC22 RNF19A DLD DORIP1 PTPRK MED29 RETREG2 CNTLN TET1 OSR2 SKIL BCAS2 GPHRA NDUFS2 HSBP1 LPAR2 SURF1 ZNF346 PLEKHG5 B3GALNT1 FAM234B NCBP2 GBA1 NOL11 PGCKA1 DMXL2 ZC3H4 THAP9 CASTOR2 DDX43 BCL6 ATXN7L3B ZNF630 VTI1A RABIF MFSD11 MYO5C SPINK5 MIDEAS ACVR1B CPT1A RMND1 CHLSN SPATS2 SUSD3 MANSC1 SGK3 SCAMP1 UBE2I POTEJ H2BC13 GLRX2 GLCCI1 KNOP1 PIK3R1 PPM1B RAB17 CPSF4 PLEKHF1 SRSF1 PDS5B MMAB BLVRB KRCC1 PRDX4 MYL6B NSUN4 GATA4 LRTOMT HIPK1 ACOX1 MTRES1 CACNA1H ARRDC3 HMGN2 PLA2G12A ZMIZ1 FLAD1 KCNJ3 MOV10 DMKN GSTM4 DEPTOR SLC29A3 CRIPT ABHD17C HSPB8 PPIC RUSC1 ZC3H6 ZFP3 MCCC2 R3HDM4 NDUFB11 METRN DDX59 KPNA2 KCTD15 METTL1 ZNF706 SIDT1 ZNF503 NUCKS1 GINS2 NDUFB9 CENPB BAMBI TRIM59 P2RY6 ZSCAN16 PFDN2 SIGIRR MACROH2A2 CLIC3 GEMIN4 ABCC5 HAPSTR1 BAHD1 MKRN2OS RNF152 PPDPF CXCL16 EFNA3 ELOB PIK3R3 HS6ST3 RPS15A SLC25A25 NBEAL2 NREP APMAP FANCI SUN1 ZNG1B DENND2D SYDE2 ISOC1 CCNT1 CERS6 FDPS ADGRV1 RBM8A CHMP1B PCP4 IER5 S100A9 MPV17 EXOSC8 POTEF LRRC58 FUBP1 SEC31A TTC5 HOXA4 KCTD3 CCND1 PLK2 RASGEF1B RHOT1 PPP1R3B FAM20C ZNF101 THAP11 SPOPL GCLC PRR15L SPDYE3 WDR59 POLR3D LMAN2 RRP15 SPNS1 STOX1 PCF11 PCYT1A ABCA5 TRAF4 CSAD SCAMP3 PEDS1 BLNK DDX6 CASD1 TEX2 LYPLAL1 ZFP62 FMN1 GHR HAAO H4C3 MAL2 TAF6 RINT1 HEY2 NDUFAB1 TBC1D30 SPIRE2 TADA1 BIRC5 MTMR11 CCDC78 GRTP1 SH3BP5 LIN54 MYO9B SELENOW C9orf152 BOLA1 RMND5A REL TMEM184A GGPS1 TMEM117 SLC22A5 POLA2 CYB5A CYP2J2 NDUFA13 JUP WDR72 BAGE5 MAFK SIAE ACTR3B ATP8A1 ERCC3 RARA PWWP3B ACAD10 ZNF688 YWHAG CYB5D2 FAM193B HSPA2 ELOVL2 WASHC5 IVNS1ABP TCF20 KICS2 PFDN5 EIF4B TP53INP1 RARG GGT6 ING1 SAP30BP KATNIP CCDC110 FREM2 H2BC9 ZNF394 CIPC IST1 ZNF267 H3-3B TAF12 ZNF83 ZMYND11 ABHD12 EFNA1 MAST4 SRPK2 SLC51A MB SYCP2 NARF MTUS1 GOLPH3L PXMP4 NUP188 B3GAT3 TMLHE DNAJB14 ANK3 PDGFRL FA2H AP4M1 DEXI DNAJC14 GET1 CEP15 VPS11 TUFT1 AVL9 TMEM254 PGM5 RO60 SFXN1 C1orf56 MAPT MOCS3 COX6A1 SLC2A1 SLC27A3 ZFP36L2 IMMP2L SNAPIN KRT80 CNOT2 DRG1 ULK1 GPD2 RPUSD1 PIEZO1 G6PD EMP2 EMC3 PTCD3 DHRS2 TAF11 SYNGR2 NRXN3 TMEM150C ZDHHC9 MGAT4A DOC2A CCSER1 SLC16A1 TMED4 MATK C4orf36 TSEN54 SPATA17 SSU72 FSAF1 PSD4 PAQR4 P3H4 MRPL10 GGCT COG4 RNF139 MRPL48 RNF103 ADAT1 ZCCHC2 WDR55 ATMIN DYNLT2B DPY30 TRIM4 DYNLRB2 KCTD13 SLC9A2 NDUFA2 CD24 RAP1GAP2 PRKRIP1 BCL7B WNK2 TBC1D15 METTL25 NAT1 GID8 HSD17B4 PEX13 BLVRA FTH1 PPM1H TMOD2 TASP1 DOP1B DDX23 RHOB TRIB1 PRSS8 OSGIN2 ABRACL ATXN1L KLHDC4 ZNF681 HENMT1 ZNF33B NT5C3A PSMC5 DUS4L PLXNA3 MYO5B ATP6V0B TET2 PTPMT1 PPM1E AREG ZNF165 TOR3A NBPF11 VCPKMT BRI3BP SMPDL3B TBL2 KLHL9 STC2 COX6C PCDHB4 THAP5 NOVA1 SFMBT2 RNASEL FOS TIPARP CIAO3 ZNF730 NBN MMP13 HOXC9 MCM7 ENOPH1 TRIR THNSL2 DYNLL2 DBNDD1 MYO19 THUMPD1 MED13 RRN3 C5AR2 TMEM177 SF3B2 JTB NBPF4 RBBP5 FAM50B JAGN1 SLCO4A1 KBTBD2 ALDH3A2 GRHL2 TSPYL5 MTA1 RIIAD1 DSTN AKR1A1 IGFBP2 DUSP8 ZBTB7A KCNK6 BAZ1B LYPD6B DNPH1 LRRC1 TMEM65 ZNF136 DNAJC15 ATP2A3 PTCD1 SPRYD3 HCAR1 MADD SYTL5 PEX11B EEF1AKMT1 OPN3 SULF1 DNMT3B ANKRD18B CDC42SE2 THBS3 DDX42 RBM10 HS6ST1 GRK2 PRKX PEX1 POP7 SAMTOR GSTM3 RBM4 CNNM4 TMC4 MTERF1 QPRT B4GALT3 SLC25A11 ATP9A PLXNB1 MANBA TRAFD1 IPO4 ZBTB26 USP34 THAP2 H1-0 PON2 INO80E FCMR GPR37L1 CLDN3 ADNP2 ARID1B RAB15 TMTC3 ANKRD37 MPLKIP GNAS ZNF687 SLITRK6 S100A7 MRPL49 ARPC1B OLFM1 WSB1 HNRNPAB KIF16B STYX SQLE RNASEH2A HSBP1L1 BCAS1 SPDYE1 SRRT ETFDH BIK ENPP5 CDC37L1 SNX27 MPC2 PARVB ADCY9 ACACA HPDL POU6F2 ARHGAP1 SRD5A3 TRIM16 CASKIN2 CEACAM5 VGLL4 CADM1 SUSD4 BRINP2 APH1A METTL3 DCPH1 DCLRE1B FAM120AOS GATAD2A RAB6A ACOT4 H2BC21 CLN8 RHOV ATP5PD ZDHHC12 TBX2 ARMC10 DDT IQCN GALNT6 WDR20 ST3GAL4 FOSB MYOF SOX4 TMEM144 ERBB4 MFSD8 ACBD6 KCTD1 TRIM45 GEMIN5 KNSTRN KLF9 ALDH6A1 COG6 BLZF1 FHDC1 LMTK2 MPPED2 TRNT1 MARVELD2 POLG2 PDXDC1 SLC2A10 SWSAP1 ARL15 RAB11FIP3 IFT172 PHACTR2 CA8 BBS9 LAMTOR5 SSBP2 POLD4 NDUFS3 H2AC21 PRMT6 DNAJC30 PBX1 BPTF REEP5 SUMF1 NIT1 CDC42EP4 MKS1 CCNG2 ELOF1 YIPF4 PRCC KCNMB4 H2BC17 GEMIN7 NQO1 CHPF STAP2 POLR3C HDGF DTWD1 COPS6 HEATR6 CARHSP1 PCDHB6 CABYR VPS39 CLDN4 COMMD2 IFITM10 ANKRD23 ZKSCAN5 CORO1B RCC2 LEO1 NDUFC1 RNF208 SLC27A5 H3C8 SETD3 USP32 CALML4 NR4A1 ATG10 GALNT3 ZNF595 TMOD3 AP1AR POGZ FAR2 AKT1S1 SMG8 PPL ST8SIA4 ZNF280D LDLRAD4 ABCA3 GAL STAT6 ATP8B1 ZNF3 LSMEM1 SYT10 TXNDC11 CRIP2 OSTF1 CD2BP2 CD164 USP21 JADE3 ZNF594 RABGGTA SPDEF RPAIN TRMT61B SYT7 CALHM2 GATD3 EEF1A2 NCAPH2 SETD7 SNRNP25 TRRAP DTD2 NADSYN1 CAND1 PIGC TRUB2 HNRNPH1 ELL3 H3-5 ACTR3C IGSF9B SUDS3 DDX5 RANBP2 DPY19L4 XPC ID3 FAM117B TMPRSS13 ZGRF1 BCAP29 POP5 TFF3 SORL1 UFC1 CLEC3A RABL2A CANT1 ZNF429 CHD6 PHTF2 SIK1 KANK1 ELF1 PSME1 CCDC88C GREB1 UNC93B1 DGKE SLC35A1 EIF2S3 RBM48 FRS2 ERBB3 AFF3 PGGT1B NSMCE1 TSPAN31 S100A8 DHPS H1-5 STOM SLC12A2 PDIK1L ZBTB2 COQ7 ADIPOR1 NSD1 MDM4 RALGAPA1 IMPDH1 UBTF METTL14 WDR83 HARS2 DCTPP1 ZBTB41 HTATIP2 SLC25A13 UBE2Q1 ASAH1 BMP4 MBTD1 NHSL3 PMEPA1 TIMP3 OXA1L TPTE IRF2 PSMC2 PMVK PPP1R35 SPTLC2 LYSMD2 SIL1 ATF7IP2 TMEM187 CATSPER3 IRF6 TBCD CXCR4 LAMTOR3 S100A7A FLYWCH2 MYC UMAD1 SLC19A2 ADAMTS19 RBFOX1 ZNF875 BARX2 ECH1 TH NIPA1 ZBTB45 EMB KHNYN CPT2 DSCAM CDKN1A EIF4EBP2 ALG5 C2orf15 DHRS13 BOD1 NUPR1 DNASE2 KITLG SLC6A14 XBP1 C14orf119 CDK18 SIKE1 ELOVL6 XXYLT1 MTAP RBBP4 LNX2 CDC23 VPS50 H2AJ HOOK2 POLR1B DMC1 ABCC3 DDX3X MTMR4 LEKR1 ZNF616 RAPGEF5 CD47 CATSPERG NECTIN2 CBS CCDC122 EPHB4 OCLN ATAD2B TSR3 C5orf24 BCLAF1 CC2D1A SERP1 TXNL4A MRM2 VPS37C FBXW11 PPM1N CERT1 LRP10 KAT8 ZNF785 TDRD5 DNAJC1 ARHGEF35 TM7SF2 SMIM19 TRPM7 EDA2R ALKBH2 H2AC13 ZIC1 AIFM1 ELOVL4 NAXE DEGS2 KMT5B BATF SERHL2 BORCS7 PYCR1 PRKAR1A SACK1H MSMB EPB41L5 ISYNA1 DNAJA4 UGT2B17 ANKS1A C1orf21 FAM227B EDNRA RNF223 STUB1 AIF1L PTPN4 PMM2 INTS2 MLYCD RFC2 H2BC14 TSPAN13 CUX1 DEPDC5 UBE3D MISP AKR1E2 ADNP STARD10 TTC9 ZHX2 FBXO33 HDDC3 GPR160 RTL8A KDM5B RPRD1A NDUFA7 RTL8B PUS7 CDC42 PIAS3 PIGF LMF2 KCTD2 TRIM41 NBPF14 UBL3 MEST AP1G1 GPHRB IRS1 IL20RA CDK2AP1 COPS9 BTG2 ZNF740 SPTSSB FLVCR2 BAG1 C1QTNF6 S100A16 SUSD2 MCL1 NDUFB10 DHFR2 CA12 INHBB ARNT UFM1 ERG LONRF2 TAPBP CRABP1 PCDH1 CRNKL1 ARID5B ABCA12 EPN3 SPSB3 MON2 TMEM183A VPS41 EEIG1 ZNF627 TTC39A GTF2H2 DBP OCRL RREB1 MTHFD2 AP1M2 APPBP2 ENDOG MEPCE FBP1 CAMSAP2 CBX8 LTBP3 RDH13 ISG20L2 PREPL PLCH1 RAB39B RPS6KA5 HMMR UNK TRAK2 SLC25A45 LAMTOR4 JUNB PRR5-ARHGAP8 ZNF277 UBTD2 SMIM14 RNF43 MDM2 PACS2 ACKR3 EAPP MPP7 ENPEP ST8SIA6 RAB3D AKAP10 NBPF15 PTPN18 MAPK3 WBP1 MMAA IRF9 EPPK1 NCBP2AS2 MTMR3 ITGA2 MYB NXPH3 CLEC2D RPS27 GUCY1A1 ZC3H8 DARS2 PMPCA ATOSA ABCB6 FNDC10 SLC24A3 PRRG4 ANXA4 PRKAR2B TFAP2C EXD2 BCL2L13 H2BC26 PPP1R1C POTEA CTSO CROT COP1 LARP1 TGIF2 ROGDI BRIP1 CYFIP2 SLC25A5 MCRIP2 BRWD1 MRPL57 ZNHIT1 VPS72 CARMIL1 FAM149B1 RRM2 SAMD12 SPAST C2orf76 RTN4RL1 RSRP1 CYTH2 SPTSSA TM9SF1 PANK3 STAG1 DRC9 COIL TSNAX NRAS CYB561 NR4A3 VPS13B CNOT6 CTTN PKIB EFNA4 GCSH BICRAL IFT22 GATAD1 SULF2 ARFGAP2 PFKL SERTAD4 LTBP1 AP1G2 CST3 DLX1 CTSD GALNT14 DIP2B NET1 ZNRF1 INPP4B RAB27B PELP1 EHD3 ELF2 FZD1 FGFR3 DHTKD1 LITAF DDX17 ESRP1 CHTOP LHPP SMPDL3A THOC7 C6orf120 FUZ FN3KRP PSD3 ABAT SLC39A6 CNPY4 ADGRG1 ZNF124 DUSP1 CNIH2 SYT1 DHFR IMPA2 DYNC2I2 RDM1 ASS1 COX15 NPEPL1 RASEF RPS3A HELQ ZNF75D TC2N PCK2 SULT1A2 PRKAR1B SLC7A2 TK1 PDAP1 USP18 BSPRY ALDH4A1 SLC9B2 PHPT1 PRAME FASTKD1 SQOR CPT1B TMEM168 IDH2 ZNRF2 SLC7A8 SLC5A8 PYGO2 ZNF652 TCF25 MORF4L2 ZNF253 LRBA H4C4 CDH3 ZNF219 GGA2 KDM4C LDAF1 SLF1 TMEM164 DAP3 NR2C2AP LSR PIK3C2G CDH18 EGR1 GRHL1 ZNG1A KCNN2 GALNT10 SWI5 SLC26A2 ITPK1 FTSJ3 DHX40 EEF2K INSYN1 C12orf76 IRF1 MYO1C ITGA2B PSMD6 GEMIN8 EDN1 STX3 CDS1 SEMA3F NR5A2 GRB14 CASZ1 FEZ1 CALM1 SSR4 NFYB HECTD1 GTF2IRD2B PUDP DTNB GSE1 MGST2 GEMIN2 RGL2 ZNF574 H2AC8 PPP1R9A CRKL CFB NSUN5 PLEKHS1 GDE1 ECT2 NCAM2 CPSF6 IER2 ARLN CLDN7 GEMIN6 CHML XIAP AKR1C3 TRAPPC6B NDUFB1 PIP4P1 GNB2 PAX9 MSI2 BUD31 ELF5 FAM185A

Column: 12935_2022_2542_MOESM1_ESM.xlsx-MDA-MB-231_CTR_vs_MCF-7_CTR-Unnamed_13
Genes (1763): ERO1A BCHE XKR9 KRABD1 CD99L2 TAS2R14 FRMD5 CMTM7 SH2B3 PRNP PHF1 TTLL7 RRAS2 SYCP2L LYAR XAGE1B PDZD2 ITGB1 DNAJA1 RARB GPR17 TAF2 NPC2 HIF1A PSMD11 ITGA3 SDR16C5 ERCC6L2 HLA-B PXK SNX9 NPRL3 P3H2 ZNF549 SUPT3H PIGT SUB1 SLC39A3 TNFRSF21 CPD APTX RPGR RANGRF FBN1 PODXL ZBTB38 CCND2 PLXNA2 PLEC GNPDA2 RASAL2 CSTPP1 SP100 IL1RAPL1 CACNA2D4 CYP4V2 CAPG KALRN TCP1 ELMO2 GSTP1 BLM MELK DCAF10 FAHD2B EVI5 TTC38 STAT3 TXK ILDR2 SHARPIN LRRIQ1 ZNF532 IQCJ PHB2 PLCE1 CLTA COL8A1 CCT4 REXO2 BICC1 GART MTMR2 CD44 SEMA6B CCN1 FHL3 RBM26 HSPG2 LPP TRIP10 SNAPC1 PHACTR1 MICALL1 PRPS1 FRMD6 EVC LMO2 ZSWIM6 CARD6 GGT1 KCTD11 SELENOM FKBP10 ERCC2 WNK3 CHRFAM7A ATP6V1H TAP2 ARL13B STEAP1 NKX2-1 STXBP1 SMNDC1 PLAAT3 SPRED1 AMOTL2 ABHD14A CLDN11 SLC35G2 HNF4G CKLF ANKRD13A AKAP12 IDH3B SHANK1 NRGN GNGT2 DAB2 PRSS12 GMPR ENPP1 IFI27L2 PDE9A UBE2E1 GPAT2 FBXO48 RASGRF1 SGK1 TERF1 ROBO3 CPNE5 NSUN2 COL4A1 CAP1 APOBEC3C MAP7D3 LAS1L NDUFA9 MYO15B CEP112 ANTXR1 SLCO3A1 CPNE8 GSPT2 KCNIP3 ZNF649 UROD FOXJ3 ADHFE1 COLGALT1 TMX2 ITFG1 EXOC6B TMEM209 RPS6KA6 TUT4 DENND3 ZNF804A MYBL1 ST3GAL6 STRADB CDIN1 ARHGAP21 RRAGB NEDD4L PDE2A OTULINL MIA3 GBP3 LCP1 GTF2H3 PPP1R18 CSE1L ELFN2 CHIC2 TPM2 TFPI PI4K2A GPX3 HECTD3 SKP2 KCNN3 ESAM TUBE1 MYL9 ACAT2 HABP4 HSD17B12 EPHX4 STT3A LRRC20 CACNB1 RGL3 ERO1B AP3M2 ADCY7 PTPN9 ABL2 SLC2A14 ZSCAN23 TMEM45A MMP14 ATOSB AKT3 ASAP2 GOLGA8J IL32 KLHL5 EIF2S2 SHISA3 EXT2 GNAI1 ETV4 BBOF1 NIBAN2 BST2 ALCAM ERI1 TWF2 TOX ZNF391 LIMCH1 H2BC3 DIS3 C1GALT1 CDK6 TRMT6 TRAPPC1 PPARGC1A ZC3HAV1L ZC4H2 PAPSS2 SHISA4 TMEM128 NXPE3 GJA1 ZNF660 SPA17 ATG9B KCNAB2 ANKRD26 LRRC34 VSNL1 CDA CHRAC1 RAI14 SEMA7A CAVIN2 PUM3 FBXL7 SBF2 KIAA0930 ME3 GFPT2 SPART PHC2 CCNJL RANBP3 RGS20 ARMCX2 ANKH SPMIP4 DNTTIP2 WARS1 ZNF559-ZNF177 NEK9 BMAL2 PIGK EMP3 TAF1A NNT CEP128 CLIC4 SPAG1 ZNF583 NCAPG DERL3 DNTTIP1 LPIN2 B3GNT5 ADAMTS6 MSANTD3-TMEFF1 FABP5 APC2 MYO10 PLS3 HERC5 GNAL MGAT5B IL31RA PRRT1 POLR1E SAMD4A DUSP4 ENO2 STK33 KCNQ3 HAPLN3 NDUFA10 AKAP7 RRP1B ST6GALNAC4 TTL DNAJB4 ACOT9 KLHL29 ZBED11 SLC44A5 ANKRD33B CCDC68 UBASH3B ARL2 PDE4D CCDC88A AS3MT FMNL1 ARHGEF3 ROBO1 IL1B SLC7A11 NAP1L5 CSNK1E RIPOR1 BEND7 SPRY4 ZFP37 ARPIN CYTH3 ERCC1 ZNF662 MNAT1 PNPLA3 FMNL2 ZYX STING1 MT1X TAF9B AFAP1L1 PINLYP NRDC LRRC8C YWHAQ AZIN2 MT1H PGM5 COL12A1 CFAP69 CRIM1 FXYD5 RILPL2 LY6K RANGAP1 GYPC RPL7 NFU1 MED20 ZC3H12C MED25 RAC2 ODC1 SLC29A1 ZEB1 RNF145 CLPTM1L GPRASP2 ADAMTS12 RCN3 TFPI2 SCMH1 ZNF334 HCLS1 PCOLCE2 MTRFR MKX ILKAP CREB3L1 MALT1 LACTB2 ARFGAP3 TMEM184B ANKRD28 ZCCHC24 PARP12 PDCD2L GPS2 MICAL2 MT1E PLAT ADAM12 APOOL IFT81 IFT74 SLC10A5 B4GALT5 MT1F PRKCA MYOM2 TBC1D2 HOXD4 IGFBP6 IFI44 CLMP BLTP3B MCM8 TGFB1I1 EPHA2 NABP1 CSF2RA MRAS ECM1 HMGA1 POLR2E ZC3H12B EFNB1 SDCBP MYDGF ZNF534 ASB1 FBXO30 ROR1 MT1M MVP ATP1A3 DNMT1 CMSS1 HYDIN DNHD1 RAET1L DDX60 SLC7A1 TUBA4A ANKRD29 CCDC8 ZNF577 UTRN DHX15 AGRN PPIH DACT3 SH3BP4 GABARAPL1 HYI PDCD1LG2 PPP4R4 TMEM39B YOD1 WDR1 RBFOX3 SMYD5 CELA1 CACHD1 RAB38 ADAMTS16 TMT1B FYN SLC35A3 PDZD11 STRIP2 FLRT2 NT5E CFL2 CT45A5 MAGEA3 RGS4 CCN2 ENG TRMU NOL6 NOL9 TMEM33 CMTM3 PAM NUP155 SLFN5 ARHGAP18 ELP5 CTC1 TMEM25 ATP1B3 HJURP IGF2BP2 UPP1 RASSF2 VCP RPRD1B TANGO6 RFPL4A BDNF CYB5R3 MKI67 ROCK2 CALB2 SLC45A3 MECOM SENP3 EBNA1BP2 AGO3 FADS2 EOGT APLF LYSMD4 HRH1 DNAJC18 CSF2 WDR35 H3C2 ABCC4 RASSF4 GNE MFGE8 PCBP4 MET AGPAT1 MAP2K4 FGF5 CSRP2 GIMAP7 RBMS2 SEMA4B LGI2 PHYHD1 LGALS3BP DEPDC7 CT83 KIF15 VPS54 TGM2 CCDC80 LGALS1 BCAR3 CDC50A C9orf72 COTL1 RFPL4AL1 S100A3 TXNDC5 TGS1 ELL2 CGRRF1 MED12 CNN3 TRAM1 CELF2 ICAM2 HSPA13 DDAH1 ECHDC1 TRPM2 ZNF486 SH3GLB1 SLC16A3 CIBAR1 ACTN1 TSPO TRIM38 GXYLT2 NUAK1 SRPX2 SNAI2 SYDE1 ABHD6 GPR135 KCTD4 NALCN LRPAP1 S100A2 ZDHHC6 GTSE1 LDHB CCDC169-SOHLH2 FRMD4A PRKAG2 TMEM53 ARHGAP29 ASPH R3HDM1 RPL9 OR11H2 PRTFDC1 ZNF264 TNFRSF9 REEP2 USP28 RBM12 TRABD2A GOLGA8T BLID EFHD2 CCDC50 SLCO4C1 CHRDL1 ZNF415 ZBTB18 EXTL2 RAB11FIP5 ATXN10 TTYH3 FKBP1A MCTP1 SPTLC3 LAMB3 SLC39A14 PTPN20 NR2F2 STX8 COPS8 UNC13D CRYBG3 ARHGEF40 CAPRIN2 SPRY2 IARS1 ULBP3 SAT2 CARD10 ANKRD1 ARHGEF2 VSTM1 MALL LZTFL1 PLIN2 ADD2 DYNAP ANXA1 DCBLD2 KIRREL1 GTF2H5 USP22 RABGGTB TMEM259 TRDMT1 DAW1 PMAIP1 ADAM9 HPCAL1 LEF1 CAV2 IQUB MSRB3 PATL1 LY96 CGB5 CEP57 SLCO1B3 PSMF1 CNTF KCMF1 HIPK2 NUP43 TEX261 GUF1 ZMYND8 FAM219A CDKL1 GNG11 FADS3 AMDHD1 LBR USB1 HES7 MT2A AK1 CNOT1 BMP2 ME2 FBXO43 IGFBP7 EPRS1 MDFIC TCTN2 TMEM171 PIP4P2 DYNC1H1 OLA1 TGIF2LX ELMO1 BOD1L1 CCDC136 ZFP36L1 MYH9 KLHL15 FMN2 GBE1 VPS35L HOXB9 GMFG KAT2B CACNB4 TNC DGAT1 EXOG MOB3A OSBPL3 ST3GAL2 PGM2L1 SLC36A4 GABRE PLAU CDCA7 EXT1 SAMM50 ARNT2 ZNF678 RHEB RGS10 TMEM255B WDR86 ALKBH3 FZD7 CCDC82 FAM135A SERPINB8 SNX7 PRR27 UBE2D4 ANTXR2 NALF1 LMAN1 MID1 APBA2 MACF1 KLHL7 MAP1B IFI16 GOT2 BPNT2 PYGO1 NAPRT ATP11B OGFRL1 DIPK1A COPS3 PARVA SUSD1 FURIN NLGN2 HDAC9 KIF23 SPPL3 JMJD1C NT5C2 RBMS3 LRRTM4 MXRA8 RIOX2 PEA15 TBC1D13 BMP2K MROH5 KRTAP5-8 CCSER2 RAB36 MAMDC2 DHX35 UACA SLC17A9 MAPK15 DNM1 ANO10 CCT8 ATP8B3 PAQR5 APBB1IP SFXN3 RHOF CCDC169 SDC3 EVA1A BCAP31 AKR1B1 NAV3 PDGFD STEAP1B MGLL C1RL MYLK MAP4 MCAM PJA1 LETM2 CLIC2 PALM2AKAP2 GLRX EEPD1 LY75-CD302 MCOLN3 UBR4 GARRE1 LCAT ACTA1 P3H1 CXCL1 PDK1 TNIP1 DYNC2H1 CD40 HOXD3 RCN1 ERRFI1 DARS1 HOXB3 SRGN ZW10 PGAM1 MAPK8 SERTAD2 PPP1R15A CA2 OCIAD2 PPP1R14C SLC38A6 PML SAMHD1 TSPAN12 GJB3 TIMP1 TAOK3 AURKB ZNF878 RIBC2 CFAP68 ZBTB20 OR11H12 SSRP1 KIF24 TNP2 SGTB MCOLN2 ARHGAP23 ZNF155 VAT1L IFIT3 RFTN1 FLII TMBIM1 ANKRD7 ARHGAP42 TM4SF19 TBCE PDE4A PKIA HEATR3 MTCH1 MATN2 LAYN CDC20 HNRNPU ABLIM3 DAGLA TTC9C H3C3 CASP4 TIMM23 NXNL1 CLCN4 FHL2 ECSCR MYPN ZNF502 HMGN5 SHOX2 MLXIP RDX PFDN1 ZDHHC15 ANGPTL2 CEP126 CCDC144A KHDRBS3 TM4SF1 CSPP1 ORC6 WLS GPR158 KTN1 MAGEA6 ALDH2 MMP1 ETS1 IRAK3 FBLN1 SDHAF3 SPATS2L EPG5 UCHL3 FLNC STX2 NAGS PPME1 CALD1 TMEM156 GPR3 ALOX12B NRSN2 SATB2 GP1BB TGFBR3 MT1G PKIG PDGFRB ADD1 ABHD8 SERPINE1 EPDR1 DKK1 CDC14A LIMK1 PTPRM SGCB ZNF347 OR2D2 TGFB1 WNT5A NEXN NKTR PYGL ADGRD1 CPNE2 FADS1 PAQR3 PABPC4 UBE2S NAV1 ZFAND3 CORO2B CLCF1 MOCOS LARS2 ZDHHC5 EPB41L2 PPIL1 GADD45A DLG4 FKBP2 SERPINE2 ZNF284 DUSP7 SNX12 TTLL12 RAB31 PHF19 NCEH1 RAB34 MILR1 APOC1 TMEM245 TUBB2A MXRA7 OAT TRIO SH3KBP1 POLDIP3 RBPMS2 CAV1 SIRAL1 BAP1 RNF24 DNAJC21 MT1A HSF1 DUSP5 SOX9 GBA3 CKB LRRN4 TK2 FXR1 RAD51B CPLANE1 CDC42EP3 CTSC SPARC SAAL1 CNTROB BCAT1 FARSB CTSH CMIP NECTIN3 TPST1 DNAI2 RBPJ BRAF FOSL1 CTSZ TIAM2 INSYN2B NES PAPPA2 CEP295NL SLC25A35 PEMT SH3BP2 ZNF385B RNF217 BIN1 PORCN MPRIP SLC5A4 RCN2 ADAMTS7 TAF1D CGB8 NDUFB6 ADORA2B TTPA PARP3 SMURF2 SPTBN1 PDS5A ARFGEF2 PLP2 CLDND1 PXDC1 DOCK11 DEPDC1 CYBRD1 HLA-A PVR NAP1L1 DGKD DZIP1 HGSNAT GPC6 PRCP PHLDB2 EVI2A RAB3GAP2 ADAMTS1 SORBS3 PROCR LAP3 PDLIM2 GSDME TMEM200B UTP4 CNN2 CRACDL ADRB2 SMYD2 CIAPIN1 CPED1 UGT8 TGFBR2 RBM33 RTN4 GLRB KANSL3 MFSD2A GATA2 TLCD5 EGLN1 GLIS3 TRIML2 F3 MAGEA2 TOMM34 GNG5 KCNQ5 SATB1 SLC8B1 GDPD5 LCTL STRAP KIF18A DNAAF11 TMEM108 ARHGAP26 TBX1 ZFR TTC1 AAK1 SELENON ZNF528 CLIP4 DDX10 TMEM92 PAK1IP1 AGTPBP1 ASTN1 NSMAF SNAI1 CHM ERCC6L FER ZNF622 LPIN1 MYCBP2 DCAF1 PHLDA1 LTBP2 EIF5A PYCR2 CORO1C BTD SPAG4 SAMD9L TENT4A TBC1D19 SLFN12 IGFBP3 DLGAP5 NOL4L SRSF4 AGPAT4 TAS2R10 APOBEC3D EIF6 TFCP2 VOPP1 TULP3 STAU1 GGH BCL11A PSMD2 CREB5 TEAD1 FERMT1 CSAG1 GSTM1 UBE2V2 ZFHX4 HSPA5 CDC42BPA LHFPL6 ETV1 LOX VGLL3 GALNT2 ATRNL1 HDAC8 RCAN2 DGLUCY AGTRAP SCAMP4 ZBTB4 CRY1 MED10 ACYP2 GOLGA8N RRP7A LRRC49 NDC1 PLSCR3 PXN VCL DOCK4 SLC41A1 C6orf52 GNA15 ACSL4 CYP2S1 RARS1 PDP1 ARAP3 CAMK4 SHC1 NIBAN1 OGFOD1 AGPS NINJ2 SNTA1 PGM2 SMC5 HEG1 RNASEH2B IRAK2 OTULIN MAP3K7CL CSGALNACT2 VPS37B GALC CSF1 EPHB2 PAK1 CTNNAL1 PROSER2 DEF6 ADGRL2 LRMDA BCL2L1 RDH11 PDGFC LPCAT4 CYP24A1 MLLT11 GLIPR2 COPS7B PIM1 APBB2 ANXA2 ARHGAP31 BLCAP ZNF844 NCLN APBB1 ARHGAP25 ANO7 MTCL3 IMPA1 F8 ZNF215 SMCO4 NRG1 SLC71A1 OSMR CNKSR2 SMCHD1 TSPAN5 SLC22A15 GSTT2 PRKDC DOCK3 ABCA1 CFAP251 KRTAP2-2 ENC1 SH3BGRL3 MICB PLPP1 TGFB2 MED15 TLR6 EMP1 EVI5L SLC22A3 MT3 PCNX4 PFAS PGM1 NOG MED17 GABRA3 PPARD NRP2 CD151 TNFAIP2 KIF2C HMSD EGFR MYO1E SLAIN2 CATSPERZ SAA2 ST3GAL3 IL6ST L3HYPDH TUBB6 ANO6 CATSPER1 C2CD2 CA13 PSMB7 ARSL CAST CDC42 STX18 SH3RF2 NCAPH AASS BRIX1 LINGO1 CCDC74A SUN3 PRICKLE1 FAF1 PLEKHG4 ACO1 UNC50 RUVBL1 TAB3 ANKRD13C FAM3C FASTKD3 OPTN WWC2 CHAF1B HSD17B11 ATM GCLM NCKIPSD NIPBL MCTP2 PHF20L1 FLNA SIGMAR1 POGLUT3 POT1 LGMN ZNF850 MRPL2 MAML2 C3orf18 TRAM2 NME7 LRRC8A GNG10 MPP4 MCAT HAS2 CYBA MYO7B RIGI ALMS1 CT45A7 SGMS2 PEPD LIFR ZNF518B LYST BTG3 RNF38 SMYD3 AHNAK2 PELI2 DUSP6 MPHOSPH6 VEPH1 ATP2B4 SDHD SAMD9 SACS GSN CDH10 TGFBI F2RL2 ZNF197 CT45A1 ARL4D PCIF1 STK40 LAPTM5 LRP12 CACNA2D1 EHD2 MAPRE2 CLIC6 UBL7 POMGNT2 TBC1D1 RNF182 MYH10 GK CCRL2 NIPAL1 GSS RIN1 SH3PXD2A PCNX2 TCEAL9 SOAT1 GLB1L3 FHL1 CASP10 MERTK NUP153 MBOAT7 GPR176 CDC14B RBMS1 PIK3CG SPAG16 SLC35F2 ACOT7 ADPRM PTS ROPN1L ARG2 AJUBA NAV2 LAT2 CYLD NDRG1 CD83 CHCHD7 ZFP69B CSNK2A2 EIF5B ANXA3 RB1CC1 ELOC TPP2 SMAD3 DPYD SHISA5 PDLIM7 MYADM FSTL1 PLCL2 MTRR PDHB EHD1 LIMA1 DMAC2 E2F7 PTER KDELR3 CHST11 ITGA5 GRB10 CDC37 USP40 PDE11A LYN MED16 MFAP3 PNMA8A RNF8 SHMT2 N4BP1 RHOA SYNJ2 SMAP1 SSR3 ARSJ CAPN5 NPAS2 KRTAP5-5 SWAP70 LMLN PEX6 MAPK12 PDE7B TMEM154 HBEGF GLIPR1 TRIM6 PAQR7 CREB3L2 ORC3 SPRED2 FAM171A1 NMT2 CD163L1 RAD54L2 ERC1 KATNB1 DDX60L TTC7B FBXL5 TMEM230 KRTAP2-3 FEZ2 CRTAP CIT SLC7A6OS G0S2 RPS6KC1 DROSHA DYRK3 ITM2C LIMS2 IQGAP1 CDCP1 MINAR1 TMCC3 TARS1 ITCH IFIT1 MEI1 PPARG HYOU1 MRPL13 BRWD3 ZFP82 QKI DIAPH3 TCN2 ARL4C PTX3 EFCAB14 PRH1 BABAM1 KRTAP2-4 PASK IL6 STAMBPL1 CLGN CD274 PRR4 LIX1L SNTB1 TNFRSF11A DCTD CLHC1 EYA4 ALAS1 MAGT1 RAET1E KIR2DL4 TMEM71 COLGALT2 FNDC3B CENATAC MYEF2 ZNF71 UPRT ANK2 TNFRSF10D MPDU1 ATP13A2 POPDC3 COMMD8 DYSF PLBD1 SLFN13 MSANTD3 UBLCP1 QSOX1 MAMLD1 OSR1 ADAMTSL1 TUBB3 TPD52L2 CASP3 CCDC62 ITGA6 SCCPDH AIDA MYEOV SIPA1L3 NFE2L3 ODF2L DNMBP SRPX IFNGR2 HSPA4 SEMA3E GPX1 PTK2 ETV5 DBNDD2 PPP2R5D TLN1 HLA-E GNAI2 DST NEGR1 ZNF521 PSMB8 CEP170 SNUPN GPT2 ATAD5 MBOAT2 CHAC1 ADSL RIN3 CAVIN1 PSAT1 VAT1 GLT8D1 CD68 VIM MAPKAPK3 LIPG PSMB2 PLAA SYNPO PROS1 MAP1S SASH1 MT1B UGCG MSL3 ZDHHC3 ZNF185 CLIC1 MYH15 TMEM158 SLC25A37 TRPC1 TMEFF1 NAA38 POU6F1 WDR3 HERC6 TLR4 YARS1 ULK4 SMARCA1 KRT4 ELMOD1 DYRK4 UBA3 AOX1 SNAP91 ZNF266 RAB2A PTCH1 LOC102724197 GTF2F2 KIF4A CHRNB1 STARD9 CERK UAP1 SLAIN1 PHF7 MRC2 PLBD2 CRISPLD1 SERINC3 ODAD2 TEAD3 GRAMD1B DLC1 LGALS8 APOBEC3F CAVIN3 SLC35A5 CGAS HOOK3 BTN2A2 ZNF501 ELK3 PINK1 IL7R STEAP2 RECK SLC35C1 CTDNEP1 FN1 MAGEA12 NCAPD2 PDE10A CHORDC1 ANXA8 ETHE1 AXL TAS2R50 NFAT5 CSAG3 UBE2R2 FCGR2A GALNT5 SYNE3 ULBP2 MAP3K20 ZNF35 ZDHHC2 RUNX2 SLC12A4 PRKAA2 PTBP2 PTPN14 DNAJC25-GNG10 PLAG1 ATXN2 DNAJB5 ZNF426 DAP NLRP1 HIGD1A TNFRSF18 OASL CHMP5 LDLRAD3 ATP10D CCNK TCEAL8 PAG1 COL6A1 ZC3H14 FCAMR SC5D RFC1 TEC MAPRE1 CDH4 FERMT3 OAF LOXL1 TCIRG1 MARCKS SRC PLEK2 CRACR2A CLEC2B KRTAP2-1 PLAAT1 AP2S1 DSE GNAO1 WASF2 PLAC8 CCDC93 GOLGA8K VLDLR FGD6 ZNF221 MSN STPG1 PTH1R ALOXE3 ZNF319 NEK10 RUSC2 ACSL5 PNO1 HYCC1 VARS1 SLC43A3 KRT7 GPRC5A LUZP1 PLAUR HDX CAPN2 GPX8 PNPLA6 ALDH3B1 ABI3BP B3GALT5 LONRF3 FBLN5 INHBA TNFSF12 SHCBP1 TESK1 NELL2 ARF4 ADGRE5 VSIG1 ZNF223 ZNF546 SLC2A3 GCNT2 DNAAF9 PLA2G15 ICAM1 C12orf75 RBFOX2 PTDSS2 ACADVL SLC43A1 CNTNAP1 SLC1A3 PEAR1 PHF3 TBX20 CRMP1 ARHGDIB BHLHE41 COL27A1 WFDC3 DR1 MOXD1 TINAGL1 CSF3 CCBE1 ZNF22
